Paper: PMC11439915
Gene lists read by software from the paper's tables and supplementary files (Rummagene). Names were converted to human gene symbols, whatever the organism studied; row order is not kept.

Column: 41598_2024_72791_MOESM1_ESM.docx-0-Gene_Symbol
Genes (14): LDHB CDH2 CHAT GAD1 CLDN11 CDKN1A SLC6A4 GRIN1 TH AQP4 MAP2 LDHA CDH1 GAPDH
